Gene lists read by software from the paper's tables and supplementary files (Rummagene). Names were converted to human gene symbols, whatever the organism studied; row order is not kept.

Genes (25): ITIH4, NR1H4, APCS, APOA2, CYP2C9, SERPINA6, C9, TM4SF4, MMP3, AMBP, F2, ALB, SERPINA4, F9, APOB, APOC3, HAMP, BAAT, CRP, SERPINA3, PLG, CYP2C8, GC, FGA, HPX
Column: CAM4-9-6667.nxml--Nodes
Caption: When setting the minimum interaction scores as 0.4, only 25 of the **3**  The nodes in PPI network ranked by degreesALBFGAF2GCPLGCRPHPXAMBPAPOC3APOBITIH4APOA2SERPINA4F9NR1H4C9APCSSERPINA3SERPINA6TM4SF4CYP2C9HAMPMMP3BAATCYP2C8

Paper: PMC7520257
